Source: Rummagene, which extracts columns of genes from supplementary tables. Genes are given as human symbols even where the study used another organism, and not in the table's order.

Genes (28): ALB, ALDOB, APOA1, APOC3, AZGP1, CADM1, CDH11, COL11A1, COL1A1, COL1A2, COL3A1, COL5A1, COL5A2, CYP2E1, FABP1, FBP1, GATM, GJA1, GPX3, HPD, HRG, LUM, PCK1, PLOD2, POSTN, PRKDC, SPARC, VCAN
Column: 12885_2024_12836_MOESM2_ESM.docx-0-Name

Genes (30): AHNAK, AHSP, ALAS2, CA1, CALU, CAMP, CCN1, CKB, COL27A1, CPE, CXCL12, DEFA3, DEFA4, EDIL3, ENAH, HBA1, HBA2, HBB, HBD, HBQ1, KRT8, LTF, MAGEA1, MAGEA2B, MYO1B, P4HA2, PLOD2, S100A12, S100A8, UCHL1
Column: 12885_2024_12836_MOESM2_ESM.docx-1-Name

Paper: PMC11365275
